Paper: PMC6238619
Gene lists read by software from the paper's tables and supplementary files (Rummagene). Names were converted to human gene symbols, whatever the organism studied; row order is not kept.

Column: LSA-2018-00121_TableS1.xlsx-List_A-List_of_all_identified_proteins
Genes (1436): AARS1, AASDHPPT, ABCC1, ABCE1, ABCF1, ABCF2, ABHD14B, ACAA2, ACAD9, ACAT1, ACAT2, ACD, ACLY, ACO1, ACOT7, ACOX1, ACP1, ACSL3, ACSL4, ACTG1, ACTL6A, ACTN1, ACTN4, ACTR1A, ACTR2, ACTR3, ADAR, ADD1, ADD3, ADISSP, ADSL, AHCY, AHNAK, AHNAK2, AHSA1, AIFM1, AIMP2, AK1, AKAP8, AKR1A1, AKR1B1, AKR1D1, ALDH16A1, ALDH18A1, ALDOA, ALDOC, ALYREF, ANKFY1, ANLN, ANO10, ANXA1, ANXA11, ANXA2, ANXA4, ANXA5, ANXA6, ANXA7, AP1B1, AP1G1, AP1M1, AP2A1, AP2A2, AP2B1, AP2M1, AP2S1, AP3B1, AP3D1, AP3M1, AP3S1, APBA3, APEX1, API5, APOA1, APOBEC3C, ARCN1, ARF4, ARF5, ARF6, ARFGAP3, ARG1, ARGLU1, ARHGAP1, ARHGDIA, ARHGEF17, ARHGEF2, ARHGEF7, ARL1, ARL2, ARL3, ARMC9, ARPC1A, ARPC1B, ARPC2, ARPC3, ARPC5, ASCC3, ASNS, ASPH, ATAD2, ATAD3A, ATG7, ATIC, ATP1A1, ATP2A2, ATP5F1A, ATP5F1B, ATP5F1C, ATP5PO, ATP6V0D1, ATXN10, AZGP1, BAG2, BAG3, BANF1, BCLAF1, BLMH, BLVRA, BPIFA1, BRIX1, BTF3, BUB3, BUD31, BZW1, C3, CACYBP, CAD, CALD1, CALML5, CALR, CALU, CAMK2D, CAND1, CANX, CAP1, CAPN1, CAPN2, CAPNS1, CAPZA1, CAPZA2, CAPZB, CARHSP1, CARM1, CARS1, CASP14, CAT, CAV1, CAV2, CAVIN1, CAVIN2, CAVIN3, CBFB, CBR1, CBX3, CCAR1, CCAR2, CCDC80, CCT2, CCT3, CCT4, CCT5, CCT6A, CCT7, CCT8, CD44, CDC37, CDC42, CDC42BPB, CDC5L, CDC73, CDK1, CDK2, CDK4, CDK9, CDKN2A, CDKN2AIP, CDSN, CEMIP, CENPV, CEP170, CFAP20, CFL1, CFL2, CHAMP1, CHCHD3, CHD4, CIRBP, CIZ1, CKAP4, CKAP5, CKB, CLIC1, CLIC4, CLINT1, CLP1, CLPX, CLSTN1, CLTC, CLUH, CMPK1, CNBP, CNDP2, CNN1, CNN2, CNN3, CNOT1, CNP, CNTRL, COL12A1, COL1A1, COL1A2, COL6A1, COL6A2, COL6A3, COL8A1, COLGALT1, COPA, COPB1, COPB2, COPE, COPG1, COPZ1, CORO1B, CORO1C, CORO2B, COTL1, COX4I1, COX5A, COX5B, COX7A2, COX7C, COXFA4, CPNE1, CPNE3, CPSF1, CPSF2, CPSF3, CPSF6, CPSF7, CRIP2, CRNKL1, CROCC, CRTAP, CS, CSDE1, CSE1L, CSK, CSRP1, CSRP2, CSTB, CSTF1, CSTF3, CTBP1, CTBP2, CTNNA1, CTNNB1, CTNNBL1, CTNND1, CTPS1, CTR9, CTSA, CTSB, CTSD, CTTN, CUL2, CUL3, CUL4A, CUL4B, CUL7, CUL9, CYB5R3, CYCS, CYFIP1, DAB2, DAD1, DARS1, DAZAP1, DBN1, DCD, DCLRE1B, DCTD, DCTN2, DDB1, DDOST, DDX1, DDX17, DDX21, DDX23, DDX24, DDX39A, DDX39B, DDX3X, DDX42, DDX46, DDX5, DDX6, DDX60L, DECR1, DEK, DHX15, DHX30, DHX9, DIS3, DKC1, DLAT, DLD, DLST, DNAJA1, DNAJB1, DNAJB4, DNAJC11, DNAJC13, DNAJC8, DNAJC9, DNM1L, DNM2, DNMT1, DOCK7, DPYSL2, DPYSL3, DRG1, DSC1, DSC3, DSG1, DSP, DSTN, DTD1, DTX3L, DTYMK, DUSP3, DUT, DYNC1H1, DYNC1I2, DYNLL1, DYNLT1, EDF1, EEA1, EEF1B2, EEF1D, EEF1G, EEF2, EFTUD2, EGLN1, EHD2, EIF1, EIF2A, EIF2AK2, EIF2S1, EIF2S2, EIF3A, EIF3B, EIF3D, EIF3E, EIF3F, EIF3G, EIF3I, EIF3L, EIF4A1, EIF4A2, EIF4A3, EIF4E, EIF4G1, EIF4G2, EIF4H, EIF5, EIF5B, EIF6, ELAVL1, ELOA, ELOC, EMD, EMG1, EML4, ENO1, EPRS1, EPS8L2, ERH, ERLIN1, ERLIN2, ERP29, ESD, ESYT1, ETF1, ETFA, ETFB, ETHE1, EWSR1, EXOSC10, EXOSC2, EXOSC3, EXOSC4, EXOSC5, EXOSC7, EXOSC8, EXOSC9, EZR, FABP5, FAM120A, FAM120B, FAP, FARSA, FARSB, FASN, FASTKD4, FAU, FBL, FEN1, FERMT2, FGF2, FGGY, FHL1, FHL2, FHOD1, FIS1, FKBP10, FKBP3, FKBP4, FLII, FLNA, FLNB, FLNC, FLOT1, FLOT2, FN1, FNDC3B, FOXJ3, FSCN1, FTH1, FTL, FUBP1, FUBP3, FUS, FXR1, G3BP1, G3BP2, G6PD, GALNT2, GANAB, GAPDH, GAR1, GART, GBE1, GCLM, GCN1, GDI2, GFPT1, GGH, GIGYF2, GIPC1, GIT2, GLG1, GLO1, GLRX, GLRX3, GMDS, GMFB, GMPPA, GMPS, GNAI2, GNG12, GNL3, GNPNAT1, GOLGA2, GOLGA3, GOLGB1, GOPC, GOT2, GPI, GPX4, GRHPR, GRN, GRPEL1, GRSF1, GSPT1, GSTO1, GSTP1, GTF2F2, GTF2I, GYS1, H1-0, H1-10, H1-2, H1-3, H1-4, H1-5, H2AX, H3-7, H3C15, H4C1, HACD3, HADHA, HAL, HAT1, HBS1L, HCFC1, HDAC1, HDAC2, HDGF, HDLBP, HERC4, HEXB, HEXIM1, HGS, HINT1, HK1, HK2, HLA-A, HLTF, HMGA1, HMGB2, HMGN2, HNRNPA0, HNRNPA2B1, HNRNPA3, HNRNPAB, HNRNPC, HNRNPD, HNRNPDL, HNRNPF, HNRNPH1, HNRNPH3, HNRNPK, HNRNPL, HNRNPM, HNRNPU, HNRNPUL1, HP1BP3, HRG, HSD17B10, HSD17B11, HSD17B4, HSP90AA1, HSP90AB1, HSP90B1, HSPA12A, HSPA1B, HSPA4, HSPA5, HSPA8, HSPA9, HSPB1, HSPB6, HSPD1, HSPE1, HSPG2, HSPH1, HUWE1, HYOU1, IARS1, IARS2, IDE, IDH2, IFI16, IFT25, IGF2BP1, IGF2BP2, IGF2BP3, IGF2R, IK, IKBIP, IL1A, ILF2, ILF3, ILK, IMMT, IMPA1, IMPDH2, INF2, INTS3, IPO4, IPO5, IPO7, IQGAP1, ISG15, ITGB1, ITGB6, ITIH3, ITPR3, JAK1, JUP, KARS1, KHDRBS1, KHSRP, KIF23, KIF2A, KIF4A, KIF5B, KLC1, KPLCE, KPNA2, KPNA3, KPNA4, KPNB1, KPRP, KRT2, KTN1, LAMB1, LAMC1, LAMTOR4, LANCL1, LARP1, LARP4B, LARP7, LARS1, LASP1, LBR, LDHA, LDHB, LGALS1, LGALS3, LGALS3BP, LGALS7, LIMA1, LIMS1, LMAN1, LMAN2, LMNA, LMNB1, LMNB2, LMO7, LNPEP, LONP1, LPP, LRP1, LRPPRC, LRRC40, LRRC47, LRRC59, LSM12, LSM2, LSM6, LTF, LUC7L2, LYZ, MACF1, MACROH2A1, MAGOHB, MAGT1, MALRD1, MAP1A, MAP1B, MAP3K20, MAP4, MAP4K4, MAPK1, MAPRE1, MAT2A, MAT2B, MATR3, MBNL1, MBP, MCM2, MCM3, MCM4, MCM5, MCM6, MCM7, MCPH1, MCTS1, MDH1, MDH2, MED15, MEMO1, MEPCE, METAP1, METTL16, MFGE8, MGLL, MGST1, MGST3, MIF, MKI67, MLEC, MMP1, MMP14, MMS19, MMUT, MOGS, MON2, MORC3, MOV10, MPG, MPRIP, MRE11, MRM3, MRPL13, MRPL16, MRPL19, MRPL20, MRPL21, MRPL23, MRPL27, MRPL3, MRPL34, MRPL37, MRPL38, MRPL4, MRPL45, MRPL47, MRPS10, MRPS24, MRPS25, MRPS31, MRPS34, MRTO4, MSH2, MSH6, MSN, MT-CO2, MT-CO3, MTA2, MTAP, MTCH2, MTHFD1, MTHFD1L, MTPN, MTREX, MTX1, MTX2, MVP, MYBBP1A, MYDGF, MYH10, MYH14, MYH9, MYL6, MYL9, MYLK, MYO18A, MYO1B, MYO1C, MYO6, MYOF, NAA15, NAA50, NACA, NAGK, NAMPT, NAP1L1, NARS1, NAV1, NCAPH, NCKAP1, NCOA5, NDUFA5, NDUFA9, NDUFB1, NDUFB10, NDUFB11, NDUFB3, NDUFB5, NDUFB7, NDUFB8, NDUFB9, NDUFS1, NDUFS2, NDUFS3, NDUFV1, NDUFV2, NECAP2, NEK9, NES, NEXN, NFIC, NGDN, NIT2, NME3, NME4, NMT1, NNT, NOLC1, NONO, NOP56, NOP58, NPAT, NPEPPS, NPLOC4, NPM1, NPM3, NQO1, NR2F2, NRDC, NSF, NSUN2, NT5DC2, NT5E, NTMT1, NUCLEOLIN, NUDT16L1, NUDT21, NUMA1, NUP133, NUP155, NUP160, NUP188, NUP93, NXN, OAS3, OGDH, OLA1, ORC1, ORC3, ORC5, OSBPL8, OSTC, OTUB1, P3H1, P4HA1, P4HA2, P4HB, PA2G4, PABPC4, PABPN1, PAF1, PAFAH1B2, PAFAH1B3, PAICS, PALLD, PAPSS1, PAPSS2, PARP1, PARP14, PARP4, PARP9, PARVA, PCBP1, PCBP2, PCF11, PCLO, PCM1, PCMT1, PCNA, PCNP, PCYT1A, PCYT2, PDCD6, PDCD6IP, PDE12, PDE5A, PDHA1, PDIA3, PDIA4, PDIA6, PDLIM1, PDLIM2, PDLIM4, PDLIM5, PDLIM7, PDS5A, PDXK, PEBP1, PELO, PFKL, PFKP, PFN1, PFN2, PGAM1, PGD, PGK1, PGM1, PGM3, PGM5, PGRMC2, PGS1, PHB1, PHB2, PHF3, PHF5A, PHGDH, PHPT1, PICALM, PIGR, PIN1, PIP, PKM, PKP4, PLAA, PLBD2, PLCG1, PLD3, PLEC, PLOD1, PLOD2, PLOD3, PLRG1, PLS3, PML, POF1B, POLD1, POLDIP2, POLR1A, POLR1G, POLR2A, POLR2B, POLR2H, POP1, POT1, PPA1, PPIA, PPIB, PPIH, PPIL1, PPME1, PPP1CA, PPP1CB, PPP1R10, PPP1R12A, PPP2R1A, PPP2R2A, PRCP, PRDM10, PRDX1, PRDX2, PRDX3, PRDX4, PRDX5, PRDX6, PRKAA1, PRKAG1, PRKCA, PRKDC, PRKRA, PRMT1, PRMT5, PRPF19, PRPF3, PRPF4, PRPF40A, PRPF6, PRPF8, PSAP, PSAT1, PSIP1, PSMA1, PSMA2, PSMA3, PSMA4, PSMA5, PSMA6, PSMA7, PSMB1, PSMB2, PSMB3, PSMB4, PSMB5, PSMB6, PSMC1, PSMC2, PSMC3, PSMC4, PSMC5, PSMC6, PSMD1, PSMD12, PSMD14, PSMD2, PSMD3, PSMD5, PSMD6, PSMD7, PSMD8, PSMG1, PSPC1, PTBP1, PTGES3, PTGR1, PTPN1, PUF60, PURA, PXDN, PYCR1, PYGB, PYGL, QKI, RAB10, RAB14, RAB1A, RAB1B, RAB21, RAB32, RAB34, RAB3GAP1, RAB5C, RAB6A, RAB7A, RAB8B, RACK1, RAD50, RAI14, RALY, RAN, RANBP1, RANBP2, RANGAP1, RARS1, RBBP4, RBBP6, RBBP7, RBM12, RBM14, RBM25, RBM3, RBM39, RBM8A, RBMX, RBPJ, RBPMS, RBX1, RCC1, RCC2, RDX, RECQL, RELA, RERE, REXO2, RFC4, RFC5, RHOA, RHOC, RIC8A, RNF213, RNH1, RNPEP, RO60, ROCK1, RPA1, RPA2, RPA3, RPF2, RPL10, RPL10A, RPL11, RPL12, RPL13, RPL14, RPL15, RPL17, RPL18, RPL18A, RPL19, RPL21, RPL22, RPL22L1, RPL23, RPL23A, RPL24, RPL26L1, RPL27, RPL27A, RPL28, RPL29, RPL3, RPL30, RPL31, RPL32, RPL34, RPL35, RPL35A, RPL36, RPL36A, RPL36AL, RPL37A, RPL38, RPL4, RPL5, RPL6, RPL7, RPL7A, RPL8, RPL9, RPLP1, RPN1, RPN2, RPP30, RPP40, RPS10, RPS11, RPS12, RPS13, RPS14, RPS15, RPS15A, RPS16, RPS18, RPS19, RPS2, RPS20, RPS21, RPS23, RPS24, RPS25, RPS27, RPS27L, RPS28, RPS29, RPS3, RPS3A, RPS4X, RPS4Y1, RPS5, RPS6, RPS6KA3, RPS7, RPS8, RPS9, RRAS, RRBP1, RRM1, RRM2, RRP12, RRS1, RSL1D1, RTCA, RTCB, RTRAF, RUVBL1, RUVBL2, S100A10, S100A11, S100A13, S100A16, S100A6, S100A8, S100A9, SAE1, SAMD4B, SAMHD1, SAMM50, SAP18, SAR1A, SART3, SBDS, SCP2, SDHA, SEC11A, SEC13, SEC22B, SEC23A, SEC23IP, SEC24A, SEC24C, SEC24D, SEC31A, SEC61B, SEH1L, SEPTIN11, SEPTIN7, SEPTIN8, SEPTIN9, SERBP1, SERPINB12, SERPINB2, SERPINB3, SERPINB6, SERPINC1, SERPINE1, SERPINE2, SERPINH1, SF1, SF3A1, SF3A2, SF3A3, SF3B1, SF3B2, SF3B3, SF3B5, SF3B6, SFN, SFPQ, SFXN1, SGO2, SGSH, SH3BGRL3, SHMT2, SHROOM3, SKIC3, SKIC8, SLC16A3, SLC1A5, SLC25A11, SLC25A3, SLC25A5, SLC25A6, SLC2A1, SLC39A7, SLC3A2, SLFN5, SLIRP, SMARCA5, SMARCC2, SMC1A, SMC2, SMC3, SMC4, SMCHD1, SMS, SND1, SNRNP200, SNRNP40, SNRNP70, SNRPA, SNRPA1, SNRPB2, SNRPD1, SNRPD2, SNRPD3, SNRPE, SNRPF, SNRPG, SNU13, SNW1, SNX18, SNX3, SNX9, SOAT1, SOD2, SON, SOS1, SOS2, SPATS2L, SPCS1, SPCS2, SPCS3, SPTAN1, SPTBN1, SQOR, SQSTM1, SRM, SRP14, SRP9, SRPRA, SRPRB, SRRT, SRSF1, SRSF10, SRSF11, SRSF2, SRSF3, SRSF5, SRSF6, SRSF7, SRSF9, SSB, SSBP1, SSR1, SSR3, SSR4, SSRP1, STAMBPL1, STAT1, STAT2, STAT3, STAU1, STIP1, STOM, STOML2, STRAP, STRIP1, STRN3, STT3A, STT3B, STXBP1, SUB1, SUCLA2, SUGT1, SUMO1, SUN2, SUPT16H, SUPT4H1, SUPT5H, SUPT6H, SYMPK, TAF15, TAGLN, TAGLN2, TALDO1, TARDBP, TARS1, TBC1D10C, TBC1D2B, TBCB, TCEA1, TCERG1, TCOF1, TCP1, TECR, TERF1, TERF2, TERF2IP, TES, TEX10, TF, TFRC, TGFB1I1, TGFBI, TGM2, TGM3, THOC2, THOC6, THRAP3, TIA1, TIAL1, TIGAR, TIMM44, TINF2, TIPRL, TJP1, TJP2, TKT, TLN1, TLN2, TMED10, TMED9, TMEM109, TMEM167A, TMEM214, TMEM33, TMPO, TNPO1, TNPO3, TNS3, TOMM40, TOP1, TOP2A, TOP2B, TOR1AIP1, TP53, TP53BP1, TPI1, TPM4, TPR, TPT1, TRA2A, TRA2B, TRAP1, TRIM21, TRIM25, TRIM28, TRIM4, TRIOBP, TRMT112, TRMT6, TRMT61A, TSBP1, TSEN54, TSLIG3A, TSPO, TSR1, TUBA1C, TUBB, TUBB2A, TUBB3, TUBB4B, TUBB6, TUBB8, TUFM, TWF1, TWF2, TXN, TXNDC17, TXNDC5, TXNDC9, TXNL1, TXNL4A, TXNRD1, U2AF2, U2SURP, UACA, UBA1, UBAP2L, UBE2I, UBE2L3, UBE2M, UBE2N, UBXN1, UCHL1, UFD1, UFM1, UGDH, UGGT1, UNC45A, UPF1, UPF2, UQCR10, UQCRC1, UQCRC2, USP10, USP14, USP39, USP5, USP7, VAPA, VARS1, VASP, VAT1, VCL, VCP, VDAC1, VDAC2, VDAC3, VIM, VPS26A, VPS26B, VPS29, VPS35, VPS4B, WARS1, WASHC5, WDHD1, WDR1, WDR11, WDR12, WDR36, WDR5, WDR77, WDR82, XPO1, XPO5, XPOT, XRCC5, XRCC6, XRN2, YAP1, YARS1, YBX1, YIF1A, YTHDF2, YWHAB, YWHAE, YWHAG, YWHAH, YWHAQ, YWHAZ, ZFR, ZMYM4, ZNF609, ZYX

Column: LSA-2018-00121_TableS1.xlsx-List_B-List_of_telomeric_proteins
Genes (132): ACD, ACSL3, ACSL4, ANO10, AP3D1, APBA3, APOA1, ARHGAP1, BCLAF1, CAND1, CARS1, CAT, CCT3, CCT6A, CCT7, CDC73, CEP170, CFL2, CLP1, CLPX, CLSTN1, CPSF2, CSTF1, CTNND1, CTR9, DAZAP1, DCLRE1B, DDX60L, DLD, DTX3L, EIF4E, ESD, FHL1, FOXJ3, FUBP3, GOLGB1, GOPC, GPX4, GRSF1, HDGF, HDLBP, HK1, HK2, HNRNPUL1, HSD17B11, HSPA9, HSPB6, INF2, ITGB1, KHSRP, KIF23, KIF2A, MAP4K4, MCM4, MCM6, MCM7, METTL16, MKI67, MORC3, MPRIP, MRM3, NAV1, NDUFB11, NDUFB7, NDUFB8, NDUFB9, NPAT, ORC1, ORC3, ORC5, OSBPL8, PAF1, PARP14, PARP9, PCF11, PCMT1, PCYT1A, PCYT2, PDLIM5, PGM1, PGS1, PHF3, PKP4, PLCG1, POLDIP2, POLR1A, POLR2B, POT1, PPP1CB, PPP1R10, PRPF40A, RAD50, RAI14, RBM14, RBM25, RELA, RNF213, RPS6KA3, RUVBL1, RUVBL2, SAMHD1, SF1, SMCHD1, SOS1, SOS2, SPTAN1, SPTBN1, TCEA1, TCP1, TERF1, TERF2, TERF2IP, THOC6, THRAP3, TINF2, TMPO, TNPO3, TP53, TPR, TRIM21, TRIOBP, TRMT6, TRMT61A, TSEN54, TXNDC9, TXNL4A, UPF2, USP7, VARS1, VPS26B, WDR82, ZNF609

Column: LSA-2018-00121_TableS1.xlsx-List_C-List_of_transformation-responsive_telomeric_proteins
Genes (39): APOA1, ARHGAP1, CAT, CEP170, CLPX, CLSTN1, CTNND1, DCLRE1B, GOPC, HDGF, HSD17B11, HSPB6, KIF23, MAP4K4, MCM4, MCM6, MCM7, MPRIP, MRM3, NAV1, NPAT, ORC1, ORC3, ORC5, PDLIM5, PKP4, POLDIP2, RAI14, SAMHD1, SPTAN1, SPTBN1, TCEA1, TERF2, TMPO, TP53, TPR, TRIOBP, TRMT6, TRMT61A

Column: LSA-2018-00121.nxml--Gene_name
Caption: either up- or down-regulated during different steps of transformation (Figs 3 and S5, and **Table 1**)  Transformation-responsive telomeric proteins identified by QTIP, reported functions, and association with cancerAPOA1ARHGAP1CATCEP170CLPXCLSTN1CTNND1DCLRE1B (Apollo)GOPCHDGFHSD17B11HSPB6KIF23MAP4K4MCM4, 6, 7MPRIPNAV1NPATORC1, 3, 5PDLIM5PKP4POLDIP2RAI14RNMTL1SAMHD1SPTAN1SPTBN1TCEA1TERF2TMPOTP53TPRTRIOBPTRMT6, TRMT61A
Genes (31): APOA1, ARHGAP1, CAT, CEP170, CLPX, CLSTN1, CTNND1, DCLRE1B, GOPC, HDGF, HSD17B11, HSPB6, KIF23, MAP4K4, MPRIP, MRM3, NAV1, NPAT, PDLIM5, PKP4, POLDIP2, RAI14, SAMHD1, SPTAN1, SPTBN1, TCEA1, TERF2, TMPO, TP53, TPR, TRIOBP
